Gene lists read by software from the paper's tables and supplementary files (Rummagene). Names were converted to human gene symbols, whatever the organism studied; row order is not kept.

Genes (8): ACTB, ANGPTL4, CCL17, CCL8, CXCL10, IL1B, IL6, TNF
Column: v1.xml-Table_1-Gene

Paper: PMC7426872
